Paper: PMC13695463
Gene lists read by software from the paper's tables and supplementary files (Rummagene). Names were converted to human gene symbols, whatever the organism studied; row order is not kept.

Column: v1.xml-Table_1-Antigen
Genes (14): CCR4, CCR6, CCR7, CD19, CD27, CD38, CD4, CD8A, CR2, CXCR3, CXCR5, FOXP3, ICOS, IL7R
